Paper: PMC12341624
Source: Rummagene, which extracts columns of genes from supplementary tables. Genes are given as human symbols even where the study used another organism, and not in the table's order.

Column: main.nxml-Table_1-Gene
Genes (17): BLM, CCT2, CCT3, CCT4, CCT5, CCT6A, CCT7, CCT8, DKC1, DNA2, EXO1, LARP7, NBN, SLX1A, SLX4, SMARCAL1, XRCC3
